Paper: PMC6437163
Gene lists read by software from the paper's tables and supplementary files (Rummagene). Names were converted to human gene symbols, whatever the organism studied; row order is not kept.

Column: 42003_2019_361_MOESM3_ESM.xlsx-Supplementary_Data_33-Unnamed_3
Caption: Supplementary Data
Genes (83): ADAMTS9, ADCY5, ANK1, ANKRD55, AP3S2, ARL15, ASB3, ATP8B2, BCAR1, BCL11A, C2CD4A, CCDC85A, CCND2, CDKAL1, CILP2, DGKB, DMRTA1, DNER, DUSP8, DUSP9, FAF1, FTO, GCC1, GCK, GCKR, GIPR, GLIS3, GPSM1, GRB14, GRK5, HLA-B, HMG20A, HMGA2, HNF4A, IGF2BP2, INAFM2, INS-IGF2, IRS1, JAZF1, KCNJ11, KCNK16, KCNQ1, KLF14, KLHL42, LAMA1, LPP, MACF1, MAEA, MC4R, MPHOSPH9, MTNR1B, NOTCH2, PAM, PAX4, PEPD, PPARG, PRC1, PROX1, PSMD6, PTPRD, RASGRP1, RBMS1, SGCG, SINHCAF, SLC30A8, SPRY2, SRR, ST6GAL1, TBC1D4, TCF7L2, THADA, TLE1, TLE4, TMEM154, TMEM163, TP53INP1, UBE2E2, VPS26A, WFS1, ZBED3, ZFAND3, ZFAND6, ZMIZ1

Column: 42003_2019_361_MOESM3_ESM.xlsx-Supplementary_Data_34-Supplementary_Data_34_Summary_of_the_lung_function_associated_variants_and_their_association_with_pulmonary_traits
Caption: Supplementary Data
Genes (195): AAGAB, ABHD12, ABLIM3, ADAM19, ADGRG6, ADRB2, AEBP2, AFAP1, AGER, AGMO, ANKFN1, AP3B1, ARHGEF17, ARL15, ARMC2, ASIC4, ASPSCR1, ASTN2, ATAD2B, ATP2A3, BCAS3, BCHE, BMF, BMP2, BMP4, BMP6, BOP1, BTC, C1GALT1, CABLES1, CACNA2D3, CAMK2G, CCDC91, CDC123, CDC5L, CFDP1, CHAC1, CIB4, CLDN7, COPS2, CRADD, CYFIP2, DCBLD2, DCC, DDX5, DEFB136, DENND2D, DHDDS, DNLZ, DOCK9, DSP, EEFSEC, EFEMP1, EML3, EYA2, FAF1, FAM13A, FAM227B, FBXL20, FGD6, FGF10, FGF18, FKBP4, FOXP1, FRAS1, FTO, GALNT12, GATA6, GLIS3, GRIN2A, GSTCD, HAUS4, HLA-DQB1, HLX, HMGA1, HSD17B12, HTR4, HTRA1, IER5L, IFT38, IFT54, IGF2BP2, IGFBP3, IGFBP5, IL27, IL33R, ITGA1, ITGAV, IVD, JAZF1, JMJD1C, KCNE2, KCNQ5, KCNS3, KDR, KIAA2012, KRTCAP2, LMOD1, LOX, LRMDA, LRP1, LTBP4, LY86, LYPLAL1, MAB21L4, MCL1, MECOM, MET, MFAP2, MGA, MICAL3, MMP15, MN1, MSRB3, MTCL1, MTHFSD, MYO16, MYPN, NCOR1, NEXN, NNT, NOL4L, NPNT, NR5A2, PARD3, PHF13, PID1, PITPNM3, PKDCC, PPP1R3B, PPP6R2, PRDM11, PRSS23, PSMB3, PTCH1, QSOX2, QTRT1, RAB5B, RALGPS2, RARB, RASGEF1C, RASSF3, RBMS1, RBMS3, RDH14, REC114, RIN3, RMC1, RPAP1, RPUSD4, RSRC1, RUNX2, SATB2, SCARF2, SEMA3D, SFTPD, SH3GL2, SH3GL3, SKAP2, SLC14A2, SLC1A2, SLC2A12, SLC2A4RG, SLMAP, SMURF2, SNRPF, SPAG17, SPATA9, SPATS2L, SSH2, STN1, SUCLG2, TARS1, TBX3, TBX5, TEKT5, TENT4B, TET2, TGFB2, TGFBR3, THSD4, TNFSF12-TNFSF13, TNS1, TRIP11, TSEN54, TSHZ3, UQCC1, USP3, VAPA, VRTN, VTA1, WWOX, WWP2, ZFP82, ZKSCAN1
